Paper: PMC11566611
Source: Rummagene, which extracts columns of genes from supplementary tables. Genes are given as human symbols even where the study used another organism, and not in the table's order.

Column: 12915_2024_Article_2055.nxml-Table_1-Datasets
Genes (34): TAF15, TIA1, DGCR8, LIN28B, QKI, FXR1, TIAL1, LIN28A, IGF2BP3, TNRC6A, SRSF1, WTAP, CAPRIN1, ELAVL1, ALKBH5, FMR1, ZC3H7B, EWSR1, MOV10, HNRNPC, EIF4A3, IGF2BP2, FXR2, FUS, PTBP1, METTL3, AGO1, U2AF2, PUM2, IGF2BP1, RBFOX2, AGO3, HNRNPD, AGO2
